Gene lists read by software from the paper's tables and supplementary files (Rummagene). Names were converted to human gene symbols, whatever the organism studied; row order is not kept.

Genes (20): AIG1 AJAP1 ATP11A C4orf50 CSMD2 DIPK1C FRK GALNT1 HCN2 HLA-B HLA-DQA1 HLA-DRB5 KCNK7 NUBP1 PPP6R2 PRKCE RASA3 STK32B TUBAL3 VSX2
Column: fpsyg-07-01496.nxml--Feature_ID
Caption: as differentially methylated probes those with a Δβ > 0.2 between groups (p < 0.0**1**)  The 10 most differentially methylated probes after Bonferroni's correction (p < 10–7; β > 0.2) in the different areas analyzed between schizophrenic and healthy samplesUndefinedNUBP1STK32BAIG1PRKCEFAM69CRASA3ATP11ANon-definedHLA-DQA1HCN2AJAP1HLA-BHLA-DRB5C4orf50GALNT1VSX2SAPS2KCNK7CSMD2FRKTUBAL3

Genes (35): ADGRD1 AHSP AIG1 AMN ARSB ATP11A ATP2A3 CNTNAP2 DENND2A DIPK1C DOCK1 DRICH1 GFPT2 GREB1 HLA-C KBTBD11 KCNJ5 KIF26A MUC5B NID2 NR1H4 NTRK3 NUBP1 OR5A1 P3H2 PDXK PKP3 POTEH PRKCE RASA3 RPL28 SNTB1 SSBP3 STK32B ZBTB46
Column: DataSheet2.docx-2-Unnamed_0
Caption: Neurological Brain Bank of Sant Joan de Déu-Serveis de Salut Mental, Barcelona, Spain. Table **1S**  Click here for additional data file

Genes (10): AJAP1 GPC5 HCN2 HLA-B HLA-DQA1 HLA-DRB5 LIF POLRMT SERPINA5 SERPINA9
Column: DataSheet2.docx-3-Unnamed_0
Caption: Neurological Brain Bank of Sant Joan de Déu-Serveis de Salut Mental, Barcelona, Spain. Table **1S**  Click here for additional data file

Genes (30): AIG1 ATP2A3 C4orf50 CFAP251 CLPTM1L COL4A2 CSMD2 CST9L DHX37 DLC1 ELN FRK GALNT1 GPR20 HLA-DRB5 IL12RB1 IRS2 KCNK7 KIAA0753 MAST2 MYT1L PCDHB13 PPP6R2 PRKAR1B RPTOR SIDT1 TMEM51 TUBAL3 UVSSA VSX2
Column: DataSheet2.docx-4-Unnamed_0
Caption: Neurological Brain Bank of Sant Joan de Déu-Serveis de Salut Mental, Barcelona, Spain. Table **1S**  Click here for additional data file

Paper: PMC5044511
